Paper: PMC11387598
Gene lists read by software from the paper's tables and supplementary files (Rummagene). Names were converted to human gene symbols, whatever the organism studied; row order is not kept.

Column: mmc1.pdf-3-Gene
Genes (12): TLE4, CTNNB1, ACTB, FZD6, GSK3B, DHCR24, RPLP0, CYP51A1, GAPDH, LEF1, DKK4, SC5D

Column: mmc2.xlsx-S5_CYP51_KO_Diff_exp_ordered-Table_S6_List_of_differentially_expressed_genes_in_CYP51_KO_Relate_to_Figure_2
Genes (405): GLIPR1, ADAMTS2, DENND2C, RAI14, CCR6, PCSK9, SLC2A9, LRMDA, TGFBI, PIK3R3, SLCO4C1, LDB1, PMP22, PAQR9, PDE9A, SLC16A6, VNN1, NFKBIA, ERBB3, NPTN, SLC17A2, FSCN1, SYNPR, GPRC5A, GTF2F1, ANTXR1, BRIX1, VWA3B, ELOVL5, BAAT, NSDHL, CADM1, SULF2, NECTIN3, DPP10, SLC2A3, ATP8A1, MDK, PSPC1, ATPSCKMT, SLC16A13, SFXN3, ACBD7, HLCS, AKR1D1, ARSG, RTL8B, MVK, PLG, SLC2A14, LYN, CKMT1A, ARHGEF3, SLC41A1, CCT5, UCP2, LONRF3, TRIP13, TWIST2, EMP2, RPL37, CAMTA2, TSPAN7, NFKBIZ, KAT8, ZNF888, HAVCR1, DBN1, SLC35G2, RHOC, AADACL2, MARVELD2, DNASE2, GSTA1, ALCAM, RICTOR, PON3, LOX, COL4A5, SETBP1, KYNU, UGT2B7, TNFRSF11A, MPDZ, ELF5, ACLY, PEG10, KHSRP, CLDN6, SBNO2, RCN1, C8A, CMBL, ZNF711, PXMP2, MTMR12, MAP3K20, DHX58, PLCB1, IQCJ, L3MBTL3, TRIP10, CPA6, RELN, GALNT13, CTSV, SLC16A7, LEKR1, OTC, C3, GOLPH3, CAPN3, DEMA1, NFE2L3, PHACTR2, CNTNAP3B, KNG1, H2BC11, SDC4, KIF17, CLU, SERPIND1, SORD, DRC8, CREB5, NADK2, CD47, AOX1, MRPL36, ZC4H2, CDCA7L, APOM, HMGCS1, LY75-CD302, MMD, FURIN, BICC1, CCN2, SLC6A14, HEPACAM, ENPP4, FAXDC2, STS, UBE2S, TYW2, ALDH1A1, MOB1B, ZNF841, PRKAA1, RHBDD1, LEAP2, UGT2B10, CLPP, CEBPA, PLAC8, PPP1CA, RAB3B, RANBP3, ATP10D, SHCBP1L, ELFN1, CAP2, CAPN2, HPD, IDI1, PTGFRN, CHN1, GMDS, EIF2AK4, CIDEC, ABCC3, NDUFAF6, NDUFS6, SHANK3, MTRR, CRLF1, HSD17B2, KIF15, UQCC1, CYP51A1, CSRP2, VCAN, MALT1, LIN28B, POPDC1, TMEM237, DBNDD2, PROM1, CYP3A5, MEIS2, TOX3, ATP2B4, CERCAM, CITED2, MOSPD1, SPINK2, G6PD, CCL20, TGFBR3, SIMC1, COCH, BCKDHB, ETNPPL, TP53INP1, TEX15, IL18, NFKB2, BIRC3, ADGRL2, TNFAIP3, FUT6, RTKN2, S100A10, RAD9A, SALL1, BDH2, NRP2, SYNE2, CETN2, DPP4, FABP1, SULT1A2, HTR1D, NIN, ODAM, PIK3AP1, COLGALT2, SLC4A11, MARCHF6, NDUFA11, SDCBP, RHOF, SIAH2, SFN, ERG28, TTC33, FOXN2, KLF7, PCDHB13, TTC39B, INSR, MTTP, NRSN2, PTCHD4, SLC2A2, SERPINF2, DHCR7, ACSS2, LPCAT2, FDFT1, NEK3, CD79A, FMO5, COTL1, SGO2, ERP27, FYN, SERPINA6, ISG15, CTSE, TRAK1, SDHA, HLTF, CBX5, CKB, FAM169A, SULT1C2, BPIFB2, ARID5B, ARFGEF3, PCDHB8, FHDC1, CDO1, SQLE, AOC3, LPIN1, CD53, ANK1, AZGP1, CLIC1, NREP, PRLR, SKP2, TMEM97, CYP24A1, SLC27A2, FUT8, BEX3, ORMDL3, WDR70, FRRS1, CSNK2A1, ANXA2, DKK4, TSPAN13, UGT2B28, SIRPA, CES1, RUNDC3B, H2AC11, CCL16, ICAM2, DET1, ICE1, MAGI2, ANXA3, ASB4, TTPA, GJC1, C5, PIGX, TXNIP, CKMT1B, UBASH3B, ENPP1, NAGS, HDDC2, DKK1, NPNT, PHF21A, RECK, PRIM1, F5, ENAH, SLC25A23, TRO, KRT23, ABCB4, ACSL1, NTM, RFLNB, PLCXD3, TRIO, THBS1, ACSF2, SGK1, PCDHB14, NOS3, PSD3, ADGRG1, NT5E, CHI3L2, KANK4, FGFR1, LANCL1, ANXA4, TTR, RAD1, AKR1C1, HMGCR, CLPTM1L, NEDD4L, SLCO4A1, MXRA7, AREG, SPP1, MYO10, SCGN, MPP1, RTL8C, NSUN2, EMP3, CDH2, SCPEP1, GPAM, NUP155, PHC1, CAVIN2, GABRE, SPINK1, APOC1, UGT2B11, SKIL, PRSS8, COBL, ICAM1, ZNF28, TMSB10, CTSB, PLAAT3, POTEF, CD24, ANKH, FOXA1, PARD3B, SPARC, ACAT2, GNAI1, LEF1, CSGALNACT1, C3orf70, SLCO1B3, CYP19A1, LSS, CPB2, OSMR, ARHGAP44, LIPG, FLVCR1, RBMS3, CACNA1H, MED10, ACSM3, UBD, TSPYL2

Column: mmc3.xlsx-S6_DHCR24_KO_Diff_exp_ordered-Table_S7_List_of_differentially_expressed_genes_in_DHCR24_KO_Relate_to_Figure_2
Genes (525): TSPAN13, CPLANE1, REEP6, RHOU, NR1H4, POTEF, FRK, NKAIN3, DNASE2, ERP27, ABCB4, RNF126, SLC6A8, SLC38A11, APOBEC3H, PLEKHJ1, SLC2A14, AP3D1, H1-5, SPRY1, CKMT1B, CPA6, USP44, GPR148, HTR3B, SLC17A1, ID2, NT5E, APBB2, FUT8, CCDC68, SLC44A3, NSUN2, NPTN, CARMIL1, ARSG, MRPL36, PTPRM, CPO, EID1, NFIC, GNG7, FOXN2, SLC38A5, UBD, NUP62CL, C5, LONRF1, TOX3, LDB1, MAL2, NEK3, CACNA1H, UCP2, TRIP13, GCNT4, STXBP6, RNF145, TTPA, NAA11, PPM1L, PALM2AKAP2, POLRMT, IDH1, MVB12B, RHOBTB1, TRIB2, ASAH2, TTC39B, COLGALT2, ADAM22, IGFBP1, ZNF185, LIPC, PIK3R3, FADS2, SULF2, MASP2, SLCO4C1, ORMDL3, SHCBP1L, SF3A2, UGT2B10, B4GALNT3, PTPN3, LEKR1, GPAT3, SETBP1, UGT1A1, ERRFI1, CRLS1, ARHGEF26, ANGPTL3, ETS2, CDH1, LONP1, ZDBF2, NR5A2, PDE11A, STAP2, STOM, FLVCR2, SNRPN, SCML1, ELF5, AKR1B15, SPINK1, HMGCS2, SLC6A2, DCBLD2, H2BC12, SULT1C2, NPNT, OGFRL1, ADGRG1, BPIFB2, PTPRS, DMKN, ARHGEF3, TVP23B, ABCA5, CLIC1, TUBB3, EIF2AK4, KYNU, RAI14, MIXL1, SLC10A5, BST2, NRP1, GSTA1, PPP1CA, SERPINI1, SAT1, FAM107B, SLCO1B3, FKBP11, STXBP1, MYL9, N4BP2, PMP22, GPX4, DROSHA, PLGLB1, SLC41A1, RAB31, DGKK, ATPSCKMT, CRTC3, GABRG3, TLE5, ARFGEF3, ABCC3, NEDD4L, NUP155, LPCAT3, MEGF9, OAZ1, PLG, RAD1, ENAH, FUT6, ACTA2, GNA11, ATP8B1, PDE4D, PARP14, ZNF554, PLCXD3, EHD3, BLCAP, IGF1R, MEIS1, DBNDD2, ASB4, CD36, CDS1, PAQR9, ID3, PIK3AP1, H2BC14, ALDH1A1, PAX6, SUSD2, FAM110B, C5orf22, FABP1, TLE4, OXCT1, MANSC1, DHX58, CPB2, OSBPL3, MCF2L2, RHBDD1, KRT23, MEP1A, ABCC6, TMEM45B, PCOLCE2, AKR1B10, ADGRG3, OPRM1, BTBD2, PPP1R1C, SLC4A11, PLAAT3, EEF2, ISM1, CDCA7L, RBM47, ETNPPL, PCDHGC3, HSPB1, NUPR1, ZNF622, RHBDL2, DMRTA2, TRIM15, TGFBI, CNTNAP3B, GALNT13, UGT2B11, TMEM259, COL4A5, KCNJ10, TEAD1, SPRY2, SCARA3, DKK1, HAVCR1, SOX6, IL6R, BAZ2B, PXMP2, TUSC3, SMIM24, MYO10, ACACA, ITPR3, VNN1, CMBL, IFFO1, CSNK1G2, ATP1B1, HLCS, ORM1, IRS1, SLC23A1, PCDHB13, LRMDA, SOAT2, MOSPD1, VWA3B, KLHL28, ATP10A, CES1, TWIST2, ARRDC4, ANTXR1, EEIG2, OLFML1, SH3BGRL, LRP8, NRCAM, EGFR, SERPINA4, SLC16A7, NTN4, ATP10D, EPHX1, EBP, PROM1, SCGN, DHCR24, GSTM4, TIPE1, SPATA6, FSCN1, PTPRJ, SERPINA6, EPAS1, CLPTM1L, CKMT1A, PLIN2, GAMT, ZFR, ELOVL6, CLDN6, SRSF12, OSMR, CADM1, DNAJC12, PPIP5K1, LIPG, NR3C1, HNF4G, ANK2, USP3, SMAD3, ZNF556, SERINC2, ARID3A, MAP2K2, LMO7, PHACTR2, PCSK5, NADK2, BRIP1, ADCYAP1, RCN1, SCAMP4, ADAMTSL4, ANKH, NOS3, TIMM13, FRRS1, ICAM2, DQX1, AKAP12, FURIN, CYP19A1, VAC14, CLU, PRKACB, STK17B, SLC19A3, CPN1, CD22, AGTR1, DTX3L, ARL14EP, CLDN11, ELAC2, PYROXD1, CYP2J2, TBC1D5, KNG1, ICE1, PRKAR1A, BCL2L1, PORCN, NID1, ZDHHC23, MTTP, PCDHB8, PIAS4, BRIX1, PM20D2, MLXIP, TENT4A, ANXA3, SALL1, CCN2, DDHD1, CNN2, CPNE8, SKP2, HEPACAM, RPL37, RGL1, LDLRAP1, DPP10, NAXE, SLC1A2, MKRN3, MTMR12, TTR, SLC7A11, TINAG, ATP2B4, KLF12, SERPINA3, SULT1E1, ADH4, COMMD3-BMI1, MTRR, PSD3, TEX15, CIRBP, TRIO, BSG, IQCK, CDH2, TTC33, TP53INP1, SLC2A3, RELN, SPPL2B, GABRE, PRKAA2, POTEE, TBC1D15, IL2RG, MCUB, TSPAN7, POLR2E, PLXNA2, NUDT4B, EML6, E2F4, SRD5A1, KITLG, SGTA, ULBP3, LANCL1, POLB, FASN, DIO1, MED10, GAS7, ATP8A1, NUDT4, CAPN2, TMPRSS9, CDO1, BHMT2, EMP2, CFI, NXN, APOC3, DHRS2, FST, MBL2, PDLIM1, TMEM208, ENPP4, CD47, LIN7A, PEG10, EDA2R, ANXA4, RP2, DAPK3, PLXND1, TXNIP, PTMS, FMO5, AOC3, CCT5, MPDZ, SLC25A12, CCR7, MYLIP, FOXN3, GOLPH3, ELF1, ANTXR2, CCL20, PCDHB16, CYP4F2, KCNMB4, RNF144A, DKK4, MOB3A, ZNF385B, SLC30A10, DOT1L, NREP, HSD17B2, MYBL2, ACSF2, CTSE, MACROH2A2, SLC16A6, MBNL3, CSNK1E, PSPC1, SEMA6B, SDCBP, HPD, VIL1, PKIB, COTL1, NDUFS6, UQCR11, WDR70, THBS1, TGFBR3, FREM1, CNTNAP3, CCDC34, SUGCT, SGK1, RAB15, MID1IP1, SCN1A, SRGAP1, UGT2B28, ABCG2, ZNF77, MARVELD2, MDK, C8A, NCLN, C1QTNF3, PRKAA1, DGAT2, PIP5K1C, L3MBTL4, SDHA, CPS1, UGT2B7, PIGX, GSN, MPZL2, FBXW2, ZNF57, CEBPA, UGT2A3, PLAU, MAPT, ELK1, RICTOR, LMNB2, ADAM28, CRLF1, NRM, MPLKIP, AFP, BMP4, PDK2, FHDC1, UBE2L6, CP

Column: mmc4.xlsx-S7_SC5D_KO_Diff_exp_ordered-Table_S8_List_of_differentially_expressed_genes_in_SC5D_KO_Relate_to_Figure_2
Genes (744): NAGS, MALRD1, EMP3, RFC4, MYO6, WRAP73, SC5D, DKK1, SPEF2, MIA2, LIPA, RDX, NMI, CEMIP, SORD, C8orf82, NABP1, GPRC5A, ARID5B, NFIC, BDH1, ACAD11, EFS, H2BC12, PLD1, SULT1C2, TRIM24, SULT2A1, CD59, ZHX2, VAMP8, ZNF77, CDON, CENPA, PCMTD1, CMTM3, APOBEC3G, MARCKS, MYL12A, CTSS, NR5A2, FRRS1, KAT6B, SGO2, MYBL2, ARFIP2, CHAF1A, PRKAA2, CYP2J2, CPN2, SLC19A1, FKBP11, GNA11, SDC4, ZNF385B, ACOT13, GPR160, HORMAD1, SRSF12, SLC25A12, GSN, CDCA5, WEE1, THRA, NECTIN3, STS, C1S, KLF12, ALYREF, ZNF57, CP, OAZ1, FDFT1, RAB31, ATP8B1, NRCAM, CYP19A1, SLC25A6, SCD, BRIX1, NSD2, CD9, H1-2, INPPL1, TRIB2, MVD, ENC1, PDHX, RNF141, MICB, SLC1A2, ZBTB7A, ELK1, SLC30A10, IRX3, AP3D1, OSR1, GSTA1, C12orf75, SENP8, RANBP1, PSMD5, CCNB1IP1, TCP11L2, C8A, ARID4A, SLC16A4, RAB3IP, CYP24A1, ALG9, ARHGEF26, FGB, HPD, MT2A, PRKAR1A, USP47, LAMA5, NIN, PBXIP1, EI24, ELOVL5, ABRACL, GABARAP, DHRS2, LMNB2, TBX2, ARHGAP12, TBCEL, BKGD, ZFR, GNG4, OGFR, PCDHB13, MAP3K8, PLXDC2, TMEM45B, TBC1D32, SAT1, SERPINE1, ARRDC4, TRIM34, WDR70, ZBTB20, NRXN2, POLR1G, PLPPR1, FAS, SMAD5, RUFY2, PRAP1, TM7SF2, PTGFRN, MGAT5B, PLK1, GPX8, PCDHB16, GOT1, GCNT4, ATAD5, ACSL3, SLC44A3, SLC40A1, CLIC1, IFNAR2, PTMS, CNP, SUSD2, FANCA, ZNF554, CIRBP, CCNY, BPIFB2, MIXL1, ANKH, ARHGDIA, SQLE, SDCBP, TTLL11, ATP5F1D, MNS1, LRP11, EIF3M, DNAJC12, DROSHA, CHEK1, MXI1, TSPAN13, PCDHB8, EID1, BTBD10, PIK3AP1, CAP2, SERGEF, CHID1, PPP2R1B, AKR1B15, FAM110C, ETNPPL, MYEF2, FADS2, RAD1, PRPSAP2, F13B, ZKSCAN7, WDR5, HK2, MEIOC, PLAGL2, TNFAIP3, TLE5, ARAP2, STT3A, HMGCS1, MIDN, SPP1, SLC16A13, SH3GL1, SLC16A9, MSANTD3, UGT2B4, SHCBP1, PITPNC1, TRIO, CCNL2, TRIM44, RAB42, DPP4, PANK1, OPRM1, PARVA, BPNT1, DHCR7, PAQR9, RIDA, CNTNAP3B, BTBD2, CYP3A7, OPTN, N4BP2, UBE2C, CTSV, CADM1, CHAC2, GAS2, CSNK1G2, HOMER2, POLE2, CKAP4, TFDP3, ACSM2B, FDPS, VCAN, DNAJB4, NR1H4, ICAM2, MAP1B, EML6, ZNF761, TIMM8B, TUSC3, DHX32, MADD, RAI14, ACSM3, VTN, PRMT3, PUDP, PFKFB1, SRPRA, FABP1, HSD17B2, CTNNA1, SCN9A, CDC20, ZNF556, UCP2, ELOVL6, HMBS, CCT5, SLC6A14, IQCK, TARS1, SKP2, SCAMP4, PPP2R5C, POGLUT3, UROS, CAPRIN2, BCAT1, TENT4A, PCDHB14, SLC44A2, TSG101, COLGALT2, TAF1, SOX6, SDHA, MIA3, FOXA1, ERG28, MAP3K20, NLGN4Y, AP1G2, FGD4, LPCAT1, BBOF1, F2, TMEM97, RPL37, MCUB, IGFBP1, PTPRJ, LYST, C11orf58, LPIN1, CNN2, DENND5A, GNAL, CES1, TIPE1, ZNF558, MYL12B, ACSS2, RHOBTB2, MATN3, CFI, PIP5K1C, ZNF90, RHBDD1, MXRA7, FGL1, CTR9, PRKAA1, ILK, THBS1, MT1B, CEP128, CIDEB, SERPINI1, CDK2, XRCC2, APLP2, UGT2B7, APOF, PTPRS, SERPINA4, MT1M, CYP51A1, MAP2K2, SH3BGRL, KRT23, SYNE2, DPP9, ARHGDIG, SCP2, CNTNAP3, RGS10, KDM5D, NFE2L3, TIMM13, MCM7, CD24, FMO5, S100A16, TBC1D15, CEBPA, CEP295NL, MRPL36, SGTA, CKB, GFOD1, PPP1CA, ATP5MC1, SPATA6, PDE3B, ARSG, NSUN2, S100A11, PCOLCE2, HFE, CREB5, NT5E, DDX11, GGPS1, MAPT, PRXL2A, CCNG2, TTPA, FTCD, APIP, SCN1A, SLC32A1, INPP5F, PRPS2, ZNF260, TAF7, KIF15, PI4KA, SLC4A11, MANSC1, RP2, DDX3Y, FST, UBD, CXCL8, H2AC11, ELOVL7, MAT2A, ICE1, MTTP, TCP10L, MYOF, WDR18, SH3BGRL2, LETM1, AOC3, SF3A2, GRK6, MRPL3, SLC25A35, RFC2, MUC15, JAKMIP2, CPED1, UHRF1, AKR1D1, LONRF1, MKRN3, EHD3, SLCO4C1, ANXA3, TMSB10, TTR, RBMS2, SPRY2, PLLP, GPR119, CD163L1, ATP10A, FKBP10, RFC3, RCN1, LGALS3, SERPINA3, ANAPC16, ACLY, ZNF107, CDCA2, TMEM208, TRAF6, SPPL2B, SLC16A6, RUNX1, ERP27, TPX2, ABHD17A, LCA5, CDCA3, PTS, TAGLN, TECTB, PLA2G1B, POLR3H, H2AC14, ELFN1, POU2AF3, ARSB, H2AX, PIGK, MDK, UBIAD1, KRT19, MYDGF, E2F4, FOXRED1, ACSM2A, MPDZ, HSPA1A, GAREM1, ATF7IP2, EIF4G2, ODAM, CETN2, ZNF860, C5orf22, VNN1, ANKRD1, ID2, MXD4, MOB3A, CRLS1, CLU, A1CF, NUP155, TALDO1, ADGRL2, IMP4, FAT4, GTF2H1, OCLN, DLGAP4, SOD2, MLLT11, KRABD2, CYGB, MYO10, TTC33, POLR2E, CEP152, SERINC2, GPR83, KLHL5, SDR39U1, COQ10B, ZNF519, H3C2, CAVIN2, SERPINC1, CDKN2C, RHOC, CTHRC1, SULT1C4, SAFB2, PSMD13, FANCF, IFTAP, STXBP1, LRMDA, NKAPD1, RAP1GAP, MSANTD3-TMEFF1, DGAT1, FUT8, DENND11, CAPN3, MYL9, MSMO1, SPINK1, HEBP1, DDX10, SFXN3, SREBF2, CCL16, ABCC2, KIF3C, ATP8A1, IDI1, TSPAN7, HSD17B12, CTSE, NAP1L4, WBP2, DYNC2LI1, QSER1, CHAF1B, CPNE2, HAVCR1, GALNT13, LONP1, HJURP, TLE4, MICU1, PALM2AKAP2, AKAP12, GABRE, DPP10, NADK2, USP1, SIRAL1, FGA, SQSTM1, MT1F, FGG, KYNU, BEX3, AOX1, ZFP36L2, GABRA3, MAP3K13, LYVE1, SLC13A3, ZFP36, PIK3C2A, TMEM259, GIPC2, ATPSCKMT, CD47, POTEF, HSD17B7, AP2A2, CARMIL1, NDUFS6, APOC3, EEF2, TMEM220, RICTOR, FBRS, FADS1, ANXA11, KNG1, ALCAM, CYP4X1, SERPINA6, SLC10A5, CDCA7L, SESN3, PUS3, DKK4, CKMT1B, RAB15, LSS, CFAP251, FDXACB1, TMEM9B, MAPK8IP3, QTRT1, NMRK1, FAM110B, FIRRM, CPA6, MTRR, SLC23A2, ITPR3, FDX1, TLCD1, CPB2, H1-0, H1-5, LGALS1, MLF1, GAMT, FYRD1, TAF10, TXNIP, RNF126, OSR2, USP7, AKR1C3, TOX3, MBTD1, PLTP, FURIN, HNF1B, ABCG2, BHMT, PTBP1, SMIM14, NRP1, CRELD2, ZNF404, PLCXD3, RBPMS2, GABARAPL1, KCNJ10, METTL15, SDHD, NCR3LG1, NFRKB, PDE4D, CD151, RPUSD4, SH3BP2, DNAAF9, AKR1B10, TUBB3, ITIH5, MCM4, LPCAT2, ARID3A, SPART, EVL, S100A10, TDRKH, SIK2, SWAP70, ECH1, CLPTM1L, H2BC14, COBL, ZC3H12B, ATP2B4, CTSC, DBNDD2, ITFG1, CIC, AGTR1, CFB, SLC25A10, CLDN6, BNIP3, TIMM10B, PRSS8, EXT2, DCPS, DEPDC7, MTMR12, MT1A, CAPN2, PLPPR2, FABP3, PROM1, TTC12, FILIP1L, ACAT2, WFS1, LIPG, ARHGAP11B, MRPL23, CKAP5, RHOU, ARHGEF12, ITGB1, HSPA1B, ARFGEF3, STEAP2, OXCT1, ISM1, TJP2, IFITM2, B3GALT4, DOT1L, TM7SF3, SFN, BAAT, FUT6, C3orf70, MMP14, SLC41A1, S100P, AMDHD1, HPS5, NBEA, HMGCR, ANG, DENND10, IFITM3, FOXM1, TRIP13, DTL, HIPK3, POLR1E, GDF7, SLC29A3, BSG

Column: mmc8.xlsx-S11_TransFac2_0-Unnamed_3
Genes (22): TBP, NFYA, SP1, XBP1, POU2F1, KLF6, ZNF263, MECP2, EGR1, HES1, TFAP2A, SP100, GTF2IRD1, ZBTB14, HOMEZ, ESR1, FOXA2, TP53, TRIM28, CREB1, HNF1A, NR3C1

Column: mmc9.xlsx-S12_CHEA3_CYP51_KO-Unnamed_0
Genes (282): CUX1, ILF3, MTF2, NFKB1, TBP, NELFA, NR3C2, E2F1, HIF1A, ZFP42, ZMYND8, NR0B1, HOXB4, HNF4A, MYBL1, MYB, ASXL1, ZNF217, NACC1, XRN2, FOXM1, MLLT1, SOX17, PHC1, LDB1, NR1I2, GATA2, BCL6, PGR, EOMES, RCOR1, AFF1, ARID1A, SMAD3, TOP2B, IRF8, ETV1, IRF1, BCOR, SOX2, ISL1, CEBPA, WT1, TDRD3, ARNT, TCF4, RNF2, PPARA, SMAD4, TBX4, JUND, HSF1, CEBPB, SUZ12, MEF2A, LEF1, ZFX, CCND1, FLI1, NFE2, GATA6, TFAP2C, TAF15, ETV2, ELF5, ELK4, STAT6, ERG, FOXH1, EBF1, GRHL2, GATA4, ADNP, ETS2, EZH2, TFAP2A, POU3F1, MYC, NANOG, RUNX1, ZNF652, GATA3, PRDM16, SOX9, EWSR1, NOTCH1, CDH4, ESR1, IRF4, SPI1, DCP1A, TET1, STAT5A, HAND2, POU5F1, CDKN2AIP, CREB1, DNAJC2, BRD4, BCL3, GABPA, GATA1, ELF3, TBX3, SIN3B, CRX, EP300, PIAS1, OLIG2, KDM6A, ATF3, NCOR1, NCOR2, SRY, SIN3A, CTCF, SOX3, GFI1B, LUZP1, TBX5, AR, REST, MITF, TBX2, FUS, ELK1, STAT3, TCF21, MECOM, STAG1, NFIB, E2F2, MYBL2, SALL4, CLOCK, YAP1, CNOT3, NR3C1, FOXO3, CHD7, RARA, BACH1, MEIS1, HOXB13, SMC3, SETDB1, TCF7L2, JUN, E2F4, SRF, PPARG, CTNNB1, LYL1, NKX2-5, POU3F2, HOXC9, SOX4, TP53, PITX1, KDM2B, RUNX2, TCF3, ESR2, RARG, MBD3, RAD21, KLF5, JARID2, KLF6, RXRA, FOXA2, NEUROD2, YY1, SMARCD1, POU2F1, PRDM14, ELK3, BCL11B, PRDM5, CBX2, FOXA1, NFIC, MAF, THAP11, ELF1, SMAD2, NFE2L2, KDM5B, RELA, NFYB, LMO2, TFEB, PAX6, SMC1A, GLI1, HNF1A, PHF8, SMAD1, ERAL1, STAT4, RARB, HOXA2, RCOR3, RAC3, EED, TEAD4, KLF1, GTF3C2, PBX1, VDR, SREBF1, TAF2, AUTS2, ZNF274, FOXI1, NUCKS1, NFYA, FOXP3, CHD1, CTBP1, ZNF263, KDM5A, SALL1, DACH1, CDX2, AHR, TCF7, TP63, BMI1, CIITA, POLD3, CREM, MYCN, DROSHA, FOXP2, RCOR2, FOSL1, CEBPD, PHOX2B, HOXD13, TAL1, NR1H3, CHD4, ZIC3, ESRRB, KLF4, TTF2, EGR1, SREBF2, NR4A2, PADI4, STAT1, KLF2, TRIM28, IKZF1, SOX11, HCFC1, TBX20, RELB, RBPJ, WDR5, E4F1, HOXB7, ETS1, PDX1, CTBP2, SOX6, DMRT1, PPARD, PCGF2, STAT5B, FOXP1, MNX1, GBX2, ZFP57, TAF7L, HTT, SMARCA4, ASH2L, SMC4, FOXO1, ZBTB16

Column: mmc10.xlsx-S13_CHEA3_DHCR24_KO-Unnamed_0
Genes (285): TFEB, RELA, NCOR2, CREB1, TBP, CDKN2AIP, ZFP42, SMAD2, WDR5, TBX5, E2F4, YY1, ADNP, EGR1, GATA2, TAF2, ETS2, RARB, NCOR1, CTBP1, GATA1, ZFP57, SALL1, SOX11, PGR, HOXD13, ERAL1, NR4A2, SALL4, RCOR2, GRHL2, FUS, PBX1, ASH2L, SMC3, ELK1, FOSL1, XRN2, FOXA2, MECOM, ELF3, TET1, MBD3, GATA3, EOMES, VDR, POLD3, SMAD4, LYL1, DMRT1, SOX6, TCF7, SOX17, MYB, HOXB4, ZBTB16, TRIM28, HNF1A, CBX2, AUTS2, FOXM1, STAT5A, SUZ12, RNF2, CUX1, DCP1A, PIAS1, PDX1, DNAJC2, BRD4, PHOX2B, PRDM14, BCOR, POU3F2, MNX1, ZNF652, CIITA, KLF5, ESRRB, SRF, JUN, HAND2, MITF, SMAD3, EED, AFF1, POU3F1, AR, KDM5A, SRY, ZMYND8, PPARD, GFI1B, GATA4, YAP1, LEF1, ELF5, SREBF1, BCL6, THAP11, NELFA, RARA, FOXP1, E2F2, SOX9, JARID2, IRF4, BCL3, ZIC3, TBX20, GTF3C2, MYC, MTF2, NFKB1, HTT, HOXB7, BMI1, PCGF2, EWSR1, PADI4, TCF7L2, NFIB, SMC4, TP63, NEUROD2, REST, HIF1A, CTBP2, FLI1, TP53, CEBPB, TAF15, CHD1, HNF4A, THRA, RUNX1, MEIS1, SPI1, SMC1A, ARID1A, PHF8, IKZF1, PPARG, FOXO3, CTCF, NUCKS1, NFE2L2, STAG1, PAX6, KLF1, CEBPA, SMAD1, FOXH1, MYCN, STAT6, NOTCH1, TFAP2C, DROSHA, RELB, SIN3B, TDRD3, CTNNB1, SOX3, TAL1, TFAP2A, CNOT3, DACH1, NR3C1, NACC1, ZNF274, SOX4, TCF4, FOXA1, MEF2A, TBX4, TCF3, SREBF2, POU5F1, NANOG, E2F1, STAT4, NR3C2, ESR2, TF, PRDM16, TOP2B, ATF3, NFE2, CDX2, NR1H3, NR1I2, ETV1, STAT3, RXRA, KLF2, SIN3A, ILF3, ZNF263, KDM2B, FOXI1, SOX2, RCOR3, RBPJ, STAT5B, PPARA, LDB1, FOXP3, ETS1, RAD21, AHR, BACH1, E4F1, BCL11B, CLOCK, ELF1, ELK3, NFYA, GLI1, IGF1R, ETV2, TAF7L, ASXL1, PRDM5, CCND1, FOXP2, LUZP1, TBX3, WT1, MLLT1, HOXA2, ESR1, IRF1, GABPA, FOXO1, CEBPD, ZNF217, RARG, MYBL2, STAT1, IRF8, TEAD4, CHD7, KDM5B, CDH4, CHD4, HSF1, TCF21, ERG, GATA6, POU2F1, EZH2, HOXC9, HOXB13, KDM6A, LMO2, EBF1, MYBL1, CREM, ZFX, PITX1, GBX2, JUND, OLIG2, SMARCD1, RAC3, PHC1, CRX, SETDB1, RUNX2, SMARCA4, NKX2-5, KLF6, RCOR1, TBX2, ARNT, KLF4, NFIC, NR0B1, EP300, ISL1, HCFC1, MAF, ELK4, NFYB, TTF2

Column: mmc11.xlsx-S14_CHEA3_SC5D_KO-Unnamed_0
Genes (285): DACH1, NR1I2, CEBPA, ELF1, PRDM16, PGR, ERAL1, E2F2, HOXB7, TAF7L, STAT4, SIN3B, LDB1, ELK1, NCOR2, TOP2B, SMAD4, LMO2, HOXB13, SRY, SOX9, RARB, MEIS1, FOXA1, PIAS1, ETS2, TBX20, ARID1A, FOXP1, GRHL2, SMAD1, MTF2, ELF5, CLOCK, KDM2B, HSF1, CBX2, NELFA, NR4A2, NR3C2, EBF1, ZIC3, AFF1, RCOR1, HOXB4, FOXI1, ZNF274, FOXM1, NFIC, CHD4, CNOT3, REST, KLF1, EP300, CUX1, ZFP42, RARG, GBX2, GATA6, HOXD13, CTBP1, TAL1, AHR, HIF1A, ZBTB16, ZMYND8, FOXP3, ZNF263, POU5F1, TCF3, ATF3, TCF7, NUCKS1, RELB, DMRT1, THAP11, TTF2, SMC4, OLIG2, TCF4, IRF1, NR0B1, ILF3, GATA4, RUNX1, GATA3, MYC, PBX1, IGF1R, GATA2, PADI4, PHOX2B, ZFX, KLF5, MECOM, LEF1, MITF, ELK3, SMC3, STAT1, MYBL2, BCL6, IRF8, RELA, STAT3, NFKB1, DNAJC2, JARID2, TBX2, ESR2, PAX6, KLF2, POU3F2, STAG1, MNX1, SALL4, HCFC1, NFIB, CTBP2, SMC1A, CEBPD, BCL3, TRIM28, SOX11, ERG, RUNX2, PHC1, E2F4, TDRD3, NR3C1, SPI1, WT1, KDM5A, POLD3, CCND1, AUTS2, NANOG, ESRRB, FOXO1, SOX17, SOX2, SOX6, KDM6A, PCGF2, SALL1, ZNF652, FOXA2, IKZF1, EOMES, E2F1, SIN3A, TF, JUND, RAC3, RBPJ, PPARG, AR, HAND2, FLI1, STAT5B, EWSR1, STAT5A, PPARD, CDX2, CTNNB1, NOTCH1, MBD3, CREB1, ETS1, ADNP, SMARCD1, GFI1B, TBP, VDR, CIITA, BACH1, TFAP2C, RXRA, HNF4A, NR1H3, STAT6, ELK4, RAD21, GATA1, FOSL1, CHD1, YAP1, TAF15, MYB, IRF4, CHD7, NFE2L2, JUN, SREBF2, YY1, TEAD4, TET1, LYL1, EGR1, MLLT1, PRDM14, NEUROD2, TP63, NFYA, SREBF1, TBX4, FOXP2, CREM, KLF6, TBX3, HNF1A, RARA, EZH2, SMARCA4, RCOR3, EED, POU2F1, NFYB, ZFP57, WDR5, BRD4, MYCN, POU3F1, HOXC9, ARNT, MEF2A, TAF2, E4F1, PHF8, THRA, DCP1A, TBX5, CDKN2AIP, SOX4, CTCF, ELF3, BCL11B, ASXL1, GABPA, TCF21, GTF3C2, SRF, CRX, XRN2, MAF, SOX3, KLF4, E2F7, TFAP2A, RNF2, GLI1, FUS, BCOR, SETDB1, NFE2, KDM5B, PDX1, PITX1, HTT, FOXH1, MYBL1, BMI1, RCOR2, ZNF217, PPARA, SUZ12, SMAD2, ASH2L, NKX2-5, TFEB, PRDM5, ISL1, DROSHA, NCOR1, ESR1, CDH4, TCF7L2, ETV1, CEBPB, SMAD3, TP53, NACC1, LUZP1, FOXO3, ETV2
